Paper: PMC5107590
Gene lists read by software from the paper's tables and supplementary files (Rummagene). Names were converted to human gene symbols, whatever the organism studied; row order is not kept.

Column: WJG-22-9069.nxml--Related_gene
Caption: mutations in HCC and their associations with clinical pathological parameters are summarized in Table **3**  The characteristics of frequent recurrent somatic mutations and their correlations with clinical and pathological parameters in hepatocellular carcinoma based on deep-sequencing analysesTERT promoterTP53Poor prognosisCTNNB1Under debate: worse outcomes or better outcomesAXIN1ARID1AARID2NFE2L2KEAP1JAK1RPS6KA3
Genes (9): GRIK1 STAT4 MICA DDX18 DLC1 KIF1B FOXP3 DEPDC5 TPTE2

Column: WJG-22-9069.nxml--Gene
Genes (10): CTNNB1 KEAP1 AXIN1 ARID2 TERT JAK1 TP53 ARID1A RPS6KA3 NFE2L2
